Gene lists read by software from the paper's tables and supplementary files (Rummagene). Names were converted to human gene symbols, whatever the organism studied; row order is not kept.

Genes (13): CDH1, CDH2, FOXA1, HPRT1, NOG, PPP2CA, SERPINE1, SMAD2, SMAD7, SNAI1, TGFBR1, TSPYL1, TSPYL2
Column: ADVS-11-2306486-s001.docx-2-Target

Genes (1927): AAAS, AAK1, AATF, ABCA2, ABCA5, ABCB10, ABCB8, ABI1, ABTB2, ACAD9, ACAT2, ACBD4, ACD, ACOT13, ACOX1, ACP1, ACTN1, ACTN4, ACTR1A, ACY1, ACYP1, ADAM17, ADGRF3, ADNP, ADPGK, ADRA1D, ADRM1, AFF4, AGBL5, AGFG2, AGPAT1, AGRN, AHCTF1, AHCY, AHCYL1, AHCYL2, AHNAK2, AHSA1, AIFM1, AIMP2, AJUBA, AKAP11, AKAP12, AKAP8, AKR1B15, AKT1S1, AKT2, ALAS1, ALCAM, ALDH18A1, ALDH3A1, ALDH3A2, ALDOA, ALG1, ALG11, ALG13, ALKBH2, ALKBH5, ALOXE3, AMIGO2, AMZ2, ANAPC11, ANAPC15, ANAPC2, ANAPC5, ANAPC7, ANG, ANKAR, ANKHD1, ANKRD10, ANKRD11, ANKRD13B, ANKRD18B, ANKRD26, ANKRD31, ANKRD36, ANKRD36B, ANKRD37, ANKS3, ANP32E, ANXA2R, AP1S1, AP2A1, AP3B1, AP4B1, AP4M1, AP5B1, AP5S1, AP5Z1, APC, APEH, APEX1, APLF, APOE, APOLD1, APOM, APOO, APRT, APTX, ARAP1, ARF1, ARF6, ARFGAP2, ARHGAP12, ARHGAP45, ARHGAP9, ARHGEF1, ARHGEF10, ARHGEF17, ARHGEF28, ARHGEF3, ARID2, ARK2N, ARL13B, ARL16, ARL2, ARL3, ARL4A, ARL6IP6, ARMC10, ARPC5, ARRB2, ASB8, ASCC1, ASCL4, ASF1B, ASL, ASXL1, ATAD1, ATAD3A, ATE1, ATF1, ATF7IP, ATG101, ATG13, ATG16L2, ATG2A, ATG5, ATG9A, ATL2, ATOSB, ATP1B3, ATP2B1, ATP5F1C, ATP5F1E, ATP5IF1, ATP5MC1, ATP5MC2, ATP5ME, ATP5PD, ATP6V1A, ATP6V1B2, ATP6V1G2, ATP6V1H, ATRAID, ATXN7L3, AURKA, AURKAIP1, AVPI1, AXL, B3GALNT2, B3GAT3, B3GNT2, B9D1, BABAM2, BACC1, BANP, BAX, BAZ1B, BBIP1, BBOF1, BCAP31, BCAR3, BCCIP, BCL2L1, BCL3, BCL7B, BECN1, BHLHE40, BHLHE41, BIRC6, BLOC1S2, BLOC1S3, BLTP2, BLVRB, BMI1, BMPR2, BNIP2, BNIP3L, BORCS6, BPTF, BRD10, BRD2, BRD3, BRF1, BRI3, BROX, BRPF1, BSCL2, BTF3, BTN2A1, BTN2A2, BTN3A1, C10orf143, C11orf24, C11orf71, C14orf119, C15orf61, C16orf95, C18orf54, C19orf47, C19orf73, C1GALT1, C4orf46, C6orf62, C9orf40, C9orf43, CA11, CACNB3, CACYBP, CADM1, CALM3, CALR, CALU, CAMTA1, CAND1, CAPN10, CAPNS1, CAPRIN1, CARF, CARNMT1, CARS2, CASK, CBFB, CBX1, CBX4, CBX8, CCAR1, CCDC107, CCDC12, CCDC127, CCDC148, CCDC171, CCDC175, CCDC38, CCDC51, CCDC59, CCDC6, CCDC61, CCDC87, CCDC93, CCDC97, CCHCR1, CCNB1, CCND1, CCNG2, CCNI, CCNK, CCNL2, CCNY, CCNYL1, CCPG1, CCT2, CCT5, CCT6A, CD164, CD2BP2, CD63, CD82, CD8A, CDC14A, CDC20, CDC34, CDC42BPB, CDCA3, CDK10, CDK11B, CDK13, CDK16, CDK19, CDK2AP2, CDKL1, CDKN1B, CDKN2D, CDV3, CEACAM5, CEBPG, CEMIP2, CENPA, CENPI, CENPL, CENPM, CENPU, CENPX, CEP120, CEP170, CEP19, CEP192, CEP57, CEP68, CFAP119, CFAP418, CFAP68, CFDP1, CFL1, CGGBP1, CHCHD10, CHD3, CHLSN, CHMP2A, CHMP7, CHRAC1, CHSY1, CIB1, CIC, CIMAP3, CIMIP6, CIPC, CISD2, CISH, CKAP2, CKS2, CLCC1, CLCF1, CLCN3, CLCN6, CLCN7, CLK2, CLN3, CLN6, CLOCK, CLPTM1, CLTA, CLTC, CMC2, CMTR2, CNNM2, CNNM3, CNOT1, CNOT12, CNOT3, CNOT4, CNOT7, CNOT8, CNOT9, CNPPD1, CNST, COG2, COG3, COIL, COL14A1, COMMD10, COMMD8, COMMD9, COPG1, COPS3, COPS4, COPS7A, COPZ1, COQ10A, COQ3, COQ8A, COQ8B, CORO7, COX14, COX17, CPEB2, CPPED1, CPSF1, CPSF3, CPSF7, CREB3L2, CRELD1, CRIP2, CRK, CRLS1, CRYZ, CSAD, CSE1L, CSNK1A1, CSNK1G1, CTBP2, CTDNEP1, CTDSP2, CTDSPL2, CTNS, CTSC, CTU1, CUL4B, CUTA, CXCL2, CXorf38, CYB5A, CYB5D2, CYC1, CYCS, CYP1B1, CYP24A1, CYRIB, CYSRT1, DAD1, DAGLB, DAZAP1, DCAF1, DCAF11, DCAF17, DCAF6, DCTD, DCTN4, DDA1, DDB2, DDIT3, DDX39A, DDX3X, DDX42, DDX49, DDX54, DEDD2, DENND3, DENND6A, DET1, DFFA, DGAT1, DGCR8, DHDDS, DHPS, DHX15, DHX34, DHX35, DIAPH1, DIPK2A, DIS3L2, DKC1, DLGAP4, DLX1, DLX2, DLX4, DMAC2, DMTF1, DMXL2, DNAAF1, DNAAF19, DNAAF3, DNAAF9, DNAH2, DNAJC13, DNAJC28, DNM2, DNMT1, DOHH, DPF2, DPH3, DPH7, DPP7, DPP8, DPYSL2, DRAP1, DRC3, DSN1, DTL, DTWD2, DTX4, DTYMK, DUSP1, DUSP10, DUSP18, DUSP23, DUSP6, DUSP7, DVL2, DXO, DYNC1H1, DYNC1I2, DYNC2I1, DYNC2I2, DYNLT1, DYNLT4, DYRK3, EARS2, ECE2, ECSIT, EDEM3, EEF1A1, EEF1D, EEIG1, EFCAB10, EFCAB13, EFHB, EFHC1, EFHD1, EFNA4, EFNA5, EFR3B, EGLN2, EGR1, EGR2, EID2B, EIF1, EIF2S1, EIF2S3, EIF3A, EIF3E, EIF3K, EIF4A1, EIF4E, EIF4EBP3, EIF5A, EIF5B, ELAVL3, ELF3, ELL, ELOC, ELP1, EMC10, EMC9, ENAH, ENOSF1, ENSA, EPHB3, EPHB4, EPM2AIP1, EPOP, ERBIN, ERCC1, ERCC4, ERF, ERG28, ERMARD, ERN1, ERP29, ERRFI1, ESCO1, ESR2, ESRRA, ETFB, ETNK1, ETV5, EVI5L, EXD1, EXOC7, EXOG, EXOSC5, EXT2, EXTL3, EYA4, EZH1, EZH2, F7, FAAP100, FAAP24, FADS2, FAM120AOS, FAM133B, FAM156A, FAM161A, FAM167A, FAM168B, FAM217B, FAM220A, FAM89B, FANCC, FAR1, FARP2, FARSB, FASN, FAT4, FBRS, FBXL19, FBXL2, FBXO11, FBXO15, FBXO17, FBXO24, FBXO31, FBXO36, FBXO45, FBXO5, FBXO7, FBXW2, FCHO2, FDPS, FDXR, FEN1, FIBP, FICD, FIP1L1, FKBP2, FKBPL, FLAD1, FLCN, FLYWCH2, FMC1, FNDC3A, FNIP1, FNTA, FNTB, FOSB, FOSL1, FOSL2, FOXA2, FOXK2, FOXO3, FOXQ1, FRMD3, FRMD6, FRYL, FTH1, FTL, FUNDC1, FUNDC2, FUZ, FXR2, FZD5, FZD8, G6PC3, GAA, GABARAP, GAPDH, GAREM2, GART, GATAD2A, GATC, GATD1, GCG, GDF5, GDPD1, GET3, GET4, GFM1, GGA1, GGH, GGPS1, GINM1, GIPC1, GLE1, GLI1, GLIS2, GMCL1, GNA11, GNA12, GNAI2, GNAZ, GNS, GOLGA1, GOLGA4, GOLIM4, GOPC, GPAA1, GPATCH11, GPBP1L1, GPN3, GPR108, GPR19, GPR39, GPSM3, GPX4, GRB2, GRK5, GRK6, GRWD1, GSE1, GSK3A, GSK3B, GSPT1, GSTZ1, GTF2F1, GTF2H1, GTF3A, GTF3C1, GTF3C2, GTPBP3, GTPBP6, GTSE1, GZF1, H2AC11, H2AC21, H2AX, H2BC26, H3C6, HACD1, HACL1, HAGH, HAPSTR1, HASPIN, HAUS7, HDAC6, HDGFL2, HDIP1, HDLBP, HECTD1, HELLS, HELQ, HES1, HILPDA, HINFP, HINT1, HINT2, HIRIP3, HIVEP1, HLA-DMA, HLA-DMB, HMGCR, HMGN1, HMOX1, HNRNPA0, HNRNPA1, HNRNPF, HNRNPH2, HNRNPH3, HNRNPL, HNRNPUL1, HNRNPUL2, HOMEZ, HOXA9, HOXB7, HOXC13, HOXD10, HPS6, HR, HS3ST3B1, HSDL2, HSP90AA1, HSPA14, HSPA6, HSPA9, HSPB1, HSPE1, HUS1, HYCC1, HYOU1, IBA57, IBTK, ICMT, ID1, IDE, IDI1, IFNAR1, IFT20, IFT25, IFT27, IGF1R, IGF2BP1, IGF2BP3, IGFBP3, IKBIP, IKBKB, IKBKG, IL6ST, ILF2, ILF3, ILKAP, IMPA2, ING1, ING5, INKA1, INO80C, INPP4A, INTS10, INTS13, INTS3, INTS4, INTS5, INTS8, IP6K1, IPO11, IPO9, IQCN, IRAK4, IRF2BP1, IRF2BP2, IRF2BPL, IRF3, IRGQ, ISCU, ITGB1, ITGB5, ITPRIP, JADE1, JAG1, JARID2, JMJD4, JMJD6, JOSD2, JPH4, JUP, KANK1, KANSL1, KAT8, KAZALD1, KCMF1, KCNC3, KCNN4, KCTD11, KCTD15, KCTD9, KDM2A, KDM3A, KDM4A, KDM4C, KDM5C, KDM8, KHDRBS1, KHDRBS3, KHSRP, KIAA0753, KIAA1328, KICS2, KIF22, KIF24, KIF26A, KIF5B, KIF6, KIFC2, KIZ, KLF10, KLF12, KLF13, KLF16, KLF5, KLHDC3, KLHDC9, KLHL12, KLHL18, KLHL22, KLHL8, KMT2B, KMT5C, KPTN, KRABD2, KRAS, KRT8, KRTCAP2, L3HYPDH, LACTB2, LAMTOR1, LAMTOR2, LARP6, LDHA, LEKR1, LENG9, LETM1, LIAT1, LIG1, LIMCH1, LIN52, LIPT1, LMBR1L, LOC728392, LONP1, LPCAT3, LPCAT4, LRFN2, LRIG2, LRIG3, LRP1, LRP8, LRRC20, LRRC37A3, LRRC58, LRRC74B, LSM14B, LSM2, LSM4, LTAP1, LTBP4, LTO1, LUC7L2, LYSMD1, LZTS2, MACO1, MACROD2, MAF1, MAFA, MAGED2, MAGEE1, MAGI1, MAMSTR, MAN1A2, MAN1C1, MAN2A2, MAOA, MAP3K14, MAP3K5, MAP3K8, MAPK6, MAPK7, MASTL, MAT2A, MATCAP2, MAX, MAZ, MBD1, MBD6, MBLAC2, MBOAT1, MCFD2, MCM3, MCOLN1, MDM2, MDN1, MED25, MED28, MEF2D, MEIG1, MEIS3, MELTF, MEPCE, MET, METRN, METTL13, METTL21A, METTL25B, MEX3B, MEX3C, MGAT5B, MGRN1, MIB1, MIB2, MIER1, MIER2, MIER3, MINDY2, MINK1, MIS18A, MIS18BP1, MKKS, MKNK1, MKNK2, MKS1, MLEC, MLLT1, MLLT10, MLST8, MLX, MMAB, MMS19, MOB3A, MOK, MORC3, MORN4, MPHOSPH9, MPND, MPP7, MPRIP, MPZL1, MRPL17, MRPL2, MRPL34, MRPL36, MRPL38, MRPL39, MRPS12, MRPS18A, MRPS18B, MRPS23, MSH5, MSL1, MSL2, MSL3, MSTO1, MTA3, MTDH, MTF1, MTFP1, MTFR1, MTG1, MTHFD2L, MTMR10, MTMR4, MTUS1, MXD3, MXD4, MXI1, MYADM, MYBPC2, MYH10, MYH7B, MYL11, MYL12A, MYO1D, MYO9A, MYOF, MYPOP, MZT2B, N4BP1, NAA16, NAA25, NAA38, NAA40, NAB2, NABP2, NADSYN1, NAGPA, NAPA, NAPSA, NARF, NAT9, NBEA, NCAPD3, NCBP1, NCEH1, NCOA7, NCS1, NDRG1, NDUFA1, NDUFA11, NDUFA12, NDUFA5, NDUFA8, NDUFAF3, NDUFAF5, NDUFB11, NDUFB4, NDUFS6, NDUFV2, NDUFV3, NECTIN2, NEDD4L, NEIL3, NEK8, NEMP1, NEO1, NETO2, NEU1, NEURL2, NF1, NFATC3, NFE2L1, NFE2L2, NFIB, NFKB2, NFKBIB, NFKBID, NGDN, NIP7, NIPA1, NIPA2, NIPAL3, NME2, NMT1, NNMT, NOB1, NOG, NOL7, NOL8, NOP10, NOP16, NPC1, NPHP4, NPRL3, NPTN, NQO1, NR1D1, NR1D2, NR2F2, NR3C1, NR4A1, NR4A2, NR6A1, NRSN2, NRXN2, NSD2, NSD3, NSUN4, NTHL1, NTMT1, NTPCR, NUBP1, NUDCD2, NUDT16L1, NUDT3, NUDT4, NUDT7, NUDT8, NUF2, NUMA1, NUP153, NUP50, NUP62, NUSAP1, NUTF2, NXT1, OARD1, OCIAD1, ODAD1, OGA, OGFOD2, ORC4, ORC6, OSBPL11, OSER1, OSGIN2, OTUD5, OTUD7A, OTULIN, OXSR1, P4HB, PABPC4, PAFAH1B1, PAICS, PAIP2, PALB2, PALS1, PANK2, PANK3, PARD6B, PARK7, PARN, PARP1, PARP3, PARP6, PATL1, PAXX, PCBD2, PCDHAC1, PCM1, PCNA, PCNP, PCNT, PCNX3, PCNX4, PDCD2L, PDCD4, PDE12, PDE7A, PDE8A, PDHB, PDIA4, PDIA6, PDK2, PDXDC1, PEF1, PEMT, PER1, PER2, PES1, PEX16, PFN1, PGP, PHF12, PHF14, PHF23, PHF3, PHF5A, PHF7, PHKG2, PHYH, PI4KA, PIAS4, PICALM, PIERCE1, PIGO, PIGP, PIH1D1, PIK3C2A, PIK3R1, PIN1, PIN4, PIP4K2B, PIP5K1A, PITHD1, PITPNB, PITPNM1, PJA2, PKMYT1, PLAG1, PLEC, PLEKHA3, PLEKHG2, PLEKHH3, PLEKHJ1, PLK2, PLK4, PLOD3, PLS1, PMVK, PNISR, PNP, PNRC2, POC1A, POC1B, POLD1, POLD2, POLD4, POLE4, POLG, POLG2, POLN, POLR1A, POLR2I, POLR3B, POP7, POU2F1, PPA1, PPARGC1A, PPFIBP1, PPM1B, PPP1CB, PPP1R12C, PPP1R13L, PPP1R15B, PPP1R37, PPP1R3F, PPP1R9B, PPP2CA, PPP2R1A, PPP2R3B, PPP3R1, PPP4R3A, PPP6R3, PPRC1, PRDM10, PRKAR1A, PRKCSH, PRMT1, PRMT2, PRMT5, PRORP, PRR12, PRRT2, PRSS27, PSD, PSMA4, PSMA5, PSMB3, PSMB8, PSMC3, PSMC3IP, PSMC4, PSMD13, PSMD2, PSMD3, PSMD9, PSPC1, PTBP1, PTBP3, PTDSS2, PTGES3, PTGR1, PTK6, PTMS, PTP4A2, PTPA, PTPN12, PTPN23, PTRHD1, PTTG1IP, PUDP, PURG, PUSL1, PWWP2A, PXMP4, QRICH1, QTGAL, QTRT1, RAB11FIP1, RAB13, RAB1A, RAB1B, RAB21, RAB26, RAB33B, RAB35, RAB3GAP2, RAB40C, RAB4B, RAB5B, RAB8A, RABAC1, RABEPK, RABGAP1, RABL6, RACGAP1, RAD18, RAD23A, RAD50, RAD51AP1, RAD9A, RAI14, RALBP1, RALGAPB, RAN, RANBP3, RANBP9, RAP2A, RAP2B, RAPGEF6, RAPGEFL1, RARA, RASA1, RASAL2, RASD1, RBBP8, RBIS, RBM12B, RBM15B, RBM18, RBM23, RBM39, RBM4B, RBPJ, RCBTB1, RCCD1, RCL1, RCOR3, REEP3, RELB, RELL1, REPIN1, RETREG3, RFX1, RFX2, RFX3, RFX5, RFX7, RGP1, RGS9BP, RHBDD3, RHEB, RHOF, RHOG, RIC1, RIC8B, RIMOC1, RIN2, RIOK1, RIOK2, RIT1, RMI2, RNASEK, RNF121, RNF138, RNF139, RNF145, RNF19A, RNF24, RNF38, RNF41, RNF44, RNPS1, ROM1, RPA1, RPGR, RPH3AL, RPL10, RPL10A, RPL13A, RPL18, RPL18A, RPL19, RPL21, RPL23A, RPL26, RPL36, RPL5, RPL7, RPL9, RPN2, RPP38, RPRD2, RPS11, RPS16, RPS19, RPS26, RPS29, RPS5, RPS6KA5, RPS9, RPUSD1, RPUSD4, RRAS2, RRM2, RSRP1, RSU1, RTCA, RTN4, RUSC2, RUVBL2, RXRB, S100A13, S100A6, SAE1, SAMD8, SAMTOR, SANBR, SBNO1, SCAF1, SCAF11, SCAMP1, SCD, SCLY, SCML1, SCO2, SDC1, SDF4, SDR39U1, SEC14L1, SEC24C, SECISBP2, SELENOT, SEMA4B, SENP2, SENP3, SEPTIN9, SERF2, SERHL2, SERPINE1, SERTAD3, SESN1, SET, SETD4, SF1, SF3B2, SFR1, SFRP4, SFXN5, SGO1, SGTA, SH2B1, SH2D4A, SH3BGR, SH3KBP1, SHC1, SHKBP1, SHLD2, SHMT2, SHQ1, SIAH1, SIAH2, SIN3A, SIN3B, SIRT1, SIRT5, SIRT7, SIVA1, SIX5, SKAP2, SKIDA1, SKIL, SLBP, SLC12A2, SLC12A6, SLC12A9, SLC16A1, SLC16A13, SLC17A5, SLC17A7, SLC1A4, SLC25A11, SLC25A13, SLC25A19, SLC25A22, SLC25A23, SLC25A25, SLC25A45, SLC26A2, SLC26A6, SLC2A11, SLC33A1, SLC35A5, SLC35B1, SLC35C1, SLC38A1, SLC39A1, SLC39A13, SLC39A14, SLC39A6, SLC3A2, SLC43A2, SLC44A1, SLC4A11, SLC4A2, SLC51B, SLC52A2, SLC61A1, SLC68A1, SLC7A7, SLC9D1, SLTM, SMAD2, SMAD5, SMAD6, SMAD7, SMAP2, SMARCC2, SMARCD1, SMARCD2, SMC3, SMC5, SMC6, SMG1, SMG9, SMIM13, SMIM19, SNAPC5, SNRPA, SNRPC, SNRPD2, SNRPD3, SNRPE, SNX11, SNX8, SOCS2, SOCS5, SOCS7, SOS1, SP1, SP3, SP4, SPAG9, SPATS2, SPDL1, SPECC1L, SPEN, SPG21, SPIN1, SPIRE1, SPNS1, SPPL2A, SPRING1, SPRTN, SPRYD4, SPSB3, SPTBN4, SPTLC2, SPTY2D1, SRD5A1, SREK1, SRI, SRP54, SRRM1, SRSF6, SSBP1, SSH1, SSH2, SSR3, SSR4, ST3GAL6, ST7L, STARD10, STARD3, STAT3, STAT6, STIL, STIP1, STK10, STK17A, STK25, STK32C, STK40, STMN1, STRADA, STT3B, STX12, STX4, STX5, STX7, STXBP3, SUGP2, SUGT1, SULT2B1, SUMF1, SUMF2, SUPV3L1, SWI5, SYBU, SYCE2, SYF2, SYNC, SYNCRIP, SYP, SYPL1, SYT1, SYVN1, TADA1, TAF1, TAF10, TAF1D, TAF6, TAF6L, TAOK2, TAP1, TARBP2, TAX1BP3, TBC1D13, TBC1D24, TBC1D7, TBCD, TBK1, TBP, TBX3, TBX6, TCAF1, TCAIM, TCP11L1, TCTA, TDG, TDRD3, TDRP, TEAD1, TEAD4, TEDC1, TEF, TENT2, TENT4A, TENT5B, TESK1, TEX261, TFAP4, TFB1M, TFE3, TFEB, TFG, TFR2, TFRC, TGFBR1, THAP11, THAP8, THAP9, THEM6, THNSL1, THOP1, THRB, TIA1, TIMM44, TIMM9, TINF2, TIPARP, TJAP1, TJP1, TK1, TLCD1, TLN1, TLNRD1, TMBIM6, TMED10, TMED4, TMED5, TMEM106B, TMEM131, TMEM138, TMEM143, TMEM14A, TMEM167B, TMEM170A, TMEM179B, TMEM184B, TMEM219, TMEM230, TMEM263, TMEM43, TMEM50A, TMEM50B, TMEM65, TMEM87A, TMEM91, TNPO3, TNRC18, TNS3, TOMM20, TOMM40, TOMM6, TOP1, TP53, TP53BP1, TP53BP2, TP53I3, TPD52L2, TPGS1, TPM1, TPP1, TPR, TPRN, TRAF2, TRAPPC1, TRAPPC3, TRAPPC9, TRIB1, TRIB3, TRIM28, TRIM37, TRIM44, TRIM45, TRIM7, TRIQK, TRMO, TRMT10A, TRMT112, TRNP1, TSACC, TSC22D1, TSC22D3, TSEN15, TSEN54, TSGA10, TSLIG1, TSLIG3A, TSLIG3C, TSPAN15, TSPAN4, TSR2, TSSC4, TTBK2, TTC16, TTC31, TTF2, TTL, TTLL11, TTLL6, TUBB, TUBB4B, TUG1, TXNL1, TXNL4B, TXNRD1, TYMS, TYW2, TZMP1, U2AF1L4, U2AF2, U2SURP, UBAC2, UBALD1, UBAP2, UBE2B, UBE2D3, UBE2I, UBE2Q1, UBE2S, UBN1, UBP1, UBR4, UBR7, UCHL3, UCP2, UFSP1, UGP2, UNC13D, UNC79, UNG, UNK, UPP1, UQCC5, UQCR11, UQCRC2, USB1, USF2, USO1, USP1, USP14, USP22, USP28, USP3, USP32, USP34, USP4, USP45, USP8, USP9X, UTP11, UTP18, UTP6, UVSSA, VAC14, VAMP1, VAPA, VAPB, VARS2, VASP, VDAC3, VGF, VHL, VMA22, VPS11, VPS13A, VPS16, VPS26A, VPS26C, VPS36, VPS4B, VPS53, VPS72, VRK3, WASL, WBP1, WBP11, WBP4, WDHD1, WDR13, WDR25, WDR38, WDR4, WDR43, WDR5B, WDR6, WDR7, WDR74, WDR75, WDR81, WDR89, WEE1, WHAMM, WIPI1, WNK1, WNT7B, WRNIP1, WSB1, WWP1, XIAP, XPO1, XPO7, XRCC1, XRCC2, XRCC5, XRCC6, XXYLT1, YARS2, YES1, YIF1A, YIF1B, YTHDF1, YTHDF2, YTHDF3, YWHAG, YWHAH, YWHAQ, YWHAZ, YY1AP1, ZBED11, ZBED4, ZBTB26, ZBTB35, ZBTB4, ZBTB40, ZBTB43, ZBTB45, ZBTB5, ZBTB7B, ZC2HC1A, ZC3H18, ZC3H3, ZCCHC2, ZCCHC7, ZDHHC5, ZFAND3, ZFP1, ZFP14, ZFPL1, ZFX, ZFYVE26, ZFYVE27, ZGRF1, ZHX1, ZIC2, ZIC5, ZKSCAN2, ZKSCAN5, ZMYM3, ZMYM5, ZMYND19, ZNF12, ZNF174, ZNF181, ZNF25, ZNF250, ZNF251, ZNF263, ZNF276, ZNF292, ZNF302, ZNF322, ZNF331, ZNF34, ZNF343, ZNF367, ZNF384, ZNF416, ZNF438, ZNF444, ZNF446, ZNF449, ZNF497, ZNF503, ZNF513, ZNF518A, ZNF524, ZNF546, ZNF555, ZNF559, ZNF565, ZNF567, ZNF57, ZNF593, ZNF598, ZNF607, ZNF639, ZNF644, ZNF652, ZNF668, ZNF692, ZNF699, ZNF703, ZNF706, ZNF76, ZNF768, ZNF77, ZNF770, ZNF771, ZNF775, ZNF778, ZNF784, ZNF787, ZNF789, ZNF791, ZNF800, ZNF81, ZNF837, ZNF839, ZNF84, ZNFX1, ZNHIT2, ZNHIT6, ZSCAN2, ZSCAN5A, ZSWIM6, ZXDC, ZZZ3
Column: ADVS-11-2306486-s002.xlsx-TSPYL1_targets-promoter_-2000_bp_-_100_bp

Genes (580): ABCA5, ACBD4, ACOT13, ACTN4, ADGRF3, ADPGK, AHCY, AHCYL1, AHCYL2, AHNAK2, AJUBA, AKAP12, AKR1B15, AKT1S1, AKT2, ALCAM, ALDH3A1, ALDH3A2, ALDOA, ALOXE3, ANAPC15, ANAPC5, ANG, ANKRD36, ANKRD36B, ANP32E, AP2A1, AP4M1, AP5S1, APOLD1, APTX, ARF6, ARHGAP12, ARHGEF1, ARHGEF28, ARHGEF3, ARID2, ARL4A, ARRB2, ASB8, ASF1B, ASXL1, ATE1, ATF7IP, ATG101, ATG2A, ATP6V1G2, ATRAID, AXL, BACC1, BCAR3, BCCIP, BCL2L1, BCL3, BLTP2, BLVRB, BMI1, BNIP2, BORCS6, BPTF, BRD2, BRD3, BROX, C11orf24, C15orf61, C9orf43, CACNB3, CADM1, CALM3, CAMTA1, CAPNS1, CBX4, CBX8, CCDC107, CCDC148, CCDC59, CCDC97, CCND1, CCNY, CCT6A, CD8A, CDC14A, CDK16, CDKN1B, CEBPG, CENPA, CEP120, CEP68, CFDP1, CHD3, CIC, CISD2, CLCF1, CLCN3, CLTC, CMC2, CNNM3, CNOT12, CNOT8, CNPPD1, CNST, COG3, COPG1, COPS4, COQ10A, COQ8A, COQ8B, CPEB2, CREB3L2, CRLS1, CRYZ, CSAD, CTBP2, CTDSP2, CTDSPL2, CTU1, CUL4B, CXCL2, CYB5A, CYP24A1, DAGLB, DCAF11, DDA1, DDX3X, DDX49, DDX54, DGAT1, DKC1, DLX1, DMTF1, DMXL2, DNAAF19, DNAAF3, DPYSL2, DRAP1, DTL, DUSP1, DUSP10, DUSP6, DVL2, DYNLT4, EEF1A1, EEF1D, EEIG1, EFNA4, EFNA5, EFR3B, EGLN2, EIF3E, ELF3, ELL, ENAH, EPHB3, ERF, ERRFI1, ESRRA, ETFB, ETV5, EXOC7, EXOSC5, EYA4, EZH1, F7, FAM161A, FAR1, FARP2, FBXO17, FBXO31, FCHO2, FLCN, FOSB, FOSL2, FOXA2, FOXO3, FOXQ1, FRMD3, FTH1, FUNDC2, FUZ, FZD8, GABARAP, GAPDH, GART, GLI1, GNA12, GPATCH11, GPR108, GPR19, GPR39, GPX4, GRK5, GRWD1, GSPT1, GTF3C2, GTPBP6, HACL1, HELQ, HES1, HILPDA, HINT2, HMGCR, HNRNPA1, HNRNPF, HNRNPUL1, HOXB7, HPS6, HR, HSP90AA1, HSPB1, IBA57, IBTK, ID1, IDE, IFT20, IGF1R, IGF2BP3, IGFBP3, IKBIP, IKBKG, IL6ST, INO80C, INPP4A, INTS5, IRF2BP2, IRF2BPL, ISCU, ITGB1, ITGB5, ITPRIP, JAG1, KANK1, KANSL1, KCNN4, KCTD9, KDM3A, KIF24, KIZ, KLF10, KLF5, KLHL18, KMT5C, KRABD2, KRAS, KRT8, L3HYPDH, LACTB2, LAMTOR1, LEKR1, LIMCH1, LIN52, LPCAT3, LRP1, LRRC37A3, LTBP4, LUC7L2, MACROD2, MAP3K14, MAX, MAZ, MCM3, MDM2, MED25, MEF2D, MEPCE, METRN, MGRN1, MINK1, MIS18BP1, MKKS, MKNK2, MLEC, MOK, MPRIP, MRPL34, MRPL36, MRPS12, MRPS23, MSH5, MTF1, MTFP1, MTHFD2L, MTMR10, MTUS1, MYADM, MYL12A, MYOF, NAA16, NAA25, NAA38, NAB2, NABP2, NCOA7, NDRG1, NDUFAF5, NDUFS6, NDUFV2, NEDD4L, NEK8, NEMP1, NEO1, NFATC3, NFE2L1, NFE2L2, NFIB, NFKBIB, NMT1, NNMT, NPTN, NR1D1, NR1D2, NR2F2, NR4A2, NR6A1, NSD3, NTMT1, NUDT3, NUDT7, NUF2, OSGIN2, OTULIN, PAIP2, PANK2, PCNP, PCNT, PDCD2L, PDCD4, PDE8A, PDHB, PDK2, PDXDC1, PEMT, PER1, PER2, PES1, PHF12, PHF14, PHF23, PHF3, PHF5A, PHYH, PICALM, PIH1D1, PIK3C2A, PIP5K1A, PITPNM1, PJA2, PLEC, PLEKHG2, PLS1, PMVK, PNISR, POLD4, POLG, POLR1A, POLR2I, POU2F1, PPA1, PPP1CB, PPP1R13L, PPP1R15B, PPP6R3, PRRT2, PSMC4, PSMD3, PTBP3, PTGR1, PTMS, PTTG1IP, PURG, QRICH1, QTGAL, RAB13, RABAC1, RACGAP1, RAD51AP1, RAI14, RALBP1, RARA, RBM12B, RCCD1, RCL1, REEP3, RFX2, RFX3, RFX7, RHBDD3, RIC8B, RIN2, RMI2, RNASEK, RNF145, RNF19A, RNF24, RNF41, RNF44, RPGR, RPH3AL, RPL18, RPL18A, RPL19, RPL23A, RPN2, RPRD2, RPS11, RPS16, RPS5, RPS6KA5, RPUSD4, RRM2, RTN4, RUSC2, RXRB, S100A13, S100A6, SAMTOR, SBNO1, SCML1, SCO2, SDR39U1, SEC14L1, SEC24C, SEMA4B, SERPINE1, SERTAD3, SH2D4A, SH3KBP1, SHC1, SIN3A, SIN3B, SIX5, SKIDA1, SKIL, SLC12A6, SLC17A5, SLC25A19, SLC25A23, SLC25A45, SLC26A2, SLC39A1, SLC3A2, SLC43A2, SLC44A1, SLC51B, SLC9D1, SLTM, SMAD2, SMAD7, SMARCC2, SMARCD1, SMC3, SMC6, SMG1, SMG9, SNRPE, SOS1, SP1, SP3, SPAG9, SPEN, SPPL2A, SPTBN4, SRI, SRP54, SSBP1, SSH2, ST3GAL6, STARD10, STAT3, STAT6, STIL, STK17A, STK32C, STMN1, STX5, STX7, SULT2B1, SUMF1, SYBU, SYT1, SYVN1, TADA1, TAF10, TAF1D, TBX3, TBX6, TCP11L1, TEAD1, TEX261, TFAP4, TGFBR1, THAP9, TIA1, TIMM9, TIPARP, TJP1, TK1, TLCD1, TMBIM6, TMEM106B, TMEM167B, TMEM179B, TMEM230, TMEM43, TMEM87A, TNRC18, TNS3, TP53, TPM1, TRAF2, TRIB1, TRIM44, TRIM7, TRIQK, TRMO, TRNP1, TSLIG3C, TSPAN15, TSPAN4, TSSC4, TTLL6, TXNRD1, UBALD1, UBE2B, UBE2D3, UCHL3, UCP2, UNC13D, UNK, UPP1, UQCR11, UQCRC2, USP22, USP3, USP8, UTP18, VAPA, VPS4B, VPS53, VPS72, WBP1, WBP11, WDHD1, WDR13, WDR25, WDR74, WDR81, WEE1, WNK1, WSB1, WWP1, XPO7, YIF1B, YWHAZ, YY1AP1, ZBTB26, ZBTB4, ZBTB40, ZBTB45, ZBTB5, ZBTB7B, ZFX, ZFYVE26, ZGRF1, ZHX1, ZNF174, ZNF181, ZNF250, ZNF251, ZNF367, ZNF384, ZNF444, ZNF703, ZNF706, ZNF770, ZNF775, ZNF81, ZNFX1, ZNHIT2, ZNHIT6, ZSWIM6
Column: ADVS-11-2306486-s002.xlsx-TSPYL1_FOXA1_targets-DDB2

Paper: PMC11151076
